Paper: PMC12693533
Source: Rummagene, which extracts columns of genes from supplementary tables. Genes are given as human symbols even where the study used another organism, and not in the table's order.

Column: lqaf161.nxml-Table_1-Gene
Genes (6): ARF4, CD46, MAP3K8, PUS7, RPS6KB1, TMTC4
